Paper: PMC8342352
Source: Rummagene, which extracts columns of genes from supplementary tables. Genes are given as human symbols even where the study used another organism, and not in the table's order.

Column: 11010_2021_Article_4172.nxml--Gene
Caption: To exploit the novel KRAS G1**2**  List of promising candidate genes that showed significant differences between KRAS G12 mutated and wild-type CRCBH-adjustedHOXB6PHLDA1BMP4OTUB2TGFBISLC28A3TMEM211DNAH2FAM169AGJB5C2orf70 (FAM166C)
Genes (10): FAM169A, OTUB2, BMP4, SLC28A3, GJB5, TGFBI, LHFPL7, PHLDA1, DNAH2, HOXB6

Column: 11010_2021_4172_MOESM1_ESM.docx-0-Supplementary_Table_1
Caption: Supplementary file1 (DOCX 28 KB)
Genes (149): RASA1, MECR, RIOK2, UBXN8, PXN, TENT2, CARD6, DUSP4, POLR3B, UBQLN1, SHB, DNAH2, MRPS27, PSMD9, FDFT1, STX18, THG1L, C1orf21, ELP3, SPRY2, BMP4, SARNP, TMCO4, PHLDA1, NDUFA7, RNF34, FBXO25, CINP, CNOT7, RAB11A, CSNK1A1, ABLIM1, GUK1, CBX5, RUFY1, TNFRSF10B, LENG9, NEK6, HNRNPA1, PACRGL, HNRNPC, POC1B, CIMIP2C, FAM169A, GJB5, INF2, GTF2E2, GCN1, CNOT2, CCNG1, WSB2, RPL41, BIN3, SPRED1, HNRNPA1L2, ARHGEF28, SRP9, LONP2, CCAR2, NDFIP1, CSNK1A1L, ANXA2, EIF4E, HNRNPK, HOXB2, C4orf36, FBXO28, PKM, WDR36, AK6, LMNA, PFKP, PKP4, STK39, CAAP1, TLR4, GAPDH, FPGS, MFHAS1, STN1, TGFBI, MCPH1, CLDN12, ZNF511, S100A11, CDC42EP1, JMJD7, PPP2R2A, ACTR6, SKP1, THEM4, CDC42BPB, PLEKHG3, UBR4, UBE3C, MSH3, ZNF770, CTNNBIP1, TRMT10A, HOXB6, HNRNPCL1, SLX9, BTF3, NPM1, BLVRB, RAB10, SERPINB6, ARHGEF2, RPL6, PRPF38B, NAA35, PGAP1, EPHB4, EXOC6, S100A6, TAF7, INPP1, CLEC2D, EML2, RPS27L, INTS9, ALDOA, QDPR, ENTPD2, NDUFA12, RAP1GDS1, RHOBTB3, MDM2, ATP1B1, OTUB2, NSA2, SLC28A3, TCERG1, FOXD4, ABHD2, ERI1, DUSP6, SCAF11, YTHDF2, INTS10, XPO7, TBX3, RARS1, NUDT2, QTGAL, ZNF524, PIERCE1, LHFPL7, RNF145
